Paper: PMC10232962
Source: Rummagene, which extracts columns of genes from supplementary tables. Genes are given as human symbols even where the study used another organism, and not in the table's order.

Column: Table_1.XLSX-Supplement_Table_2-Supplement_Table_2_The_expression_levels_of_LIPC_and_related_genes_in_the_control_and_stroke_groups
Caption: polymorphisms and 42 clinical parameters of stroke patients was also investigated in the study (**Supplementary Table 1**)  Click here for additional data file
Genes (11): APOB, APOE, CETP, LDLR, LIPC, LIPE, LIPF, LMF1, MGLL, PNPLA2, PNPLA3
